Paper: PMC11095826
Gene lists read by software from the paper's tables and supplementary files (Rummagene). Names were converted to human gene symbols, whatever the organism studied; row order is not kept.

Column: v319.xml-Table_4-Protein_Symbols
Genes (25): ACAN, BSG, CHI3L1, CHIT1, CLSTN2, CRTAC1, DFFA, EPHA10, GFRA2, IGF2R, ISLR2, JAM2, KIT, L1CAM, LRRN1, NELL1, NPTN, NTRK2, NXPH1, PLXDC1, PTPRS, SMOC1, ST6GAL1, TNR, VCAN
